Paper: PMC11127216
Gene lists read by software from the paper's tables and supplementary files (Rummagene). Names were converted to human gene symbols, whatever the organism studied; row order is not kept.

Column: BLOODA_ADV-2023-010043-mmc1.pdf-0-CD14
Genes (32): ADGRE1 CCL5 CD163 CD1C CD22 CD36 CD5 CD6 CD86 CD8A CLEC10A CLEC4E CXCL16 FCGR3A IL18 IL7R IRF8 JCHAIN KLRC1 KLRF1 LAG3 NCOR2 PLS3 PRF1 RNASE2 TARP TCF7 THBS1 TLR9 TOP2A TWIST1 TYMS

Column: BLOODA_ADV-2023-010043-mmc1.pdf-0-S100A9
Genes (23): ALDH1A1 CCR2 CCR7 CD79A CXCL2 FCER1A FLT3 GNLY GZMB GZMH GZMK IER3 IL3RA LEF1 LYN MCM2 MZB1 PLS3 S100A12 TCL1A TIGIT TNFRSF8 UBE2C

Column: BLOODA_ADV-2023-010043-mmc1.pdf-4-Unnamed_1
Genes (28): ADRA1A ALDH1A1 ANK3 BAG4 BAIAP2 BCL7C BUB3 CAAP1 CAPN12 CARD11 CPN2 DAD1 DCPS DNMT3A EHD1 EPHA4 FAT1 FIGLA FLAD1 FLNB FRAS1 GATA3 GLI3 GLUD2 HDAC2 ICAM2 ITPR1 ITPR2

Column: BLOODA_ADV-2023-010043-mmc1.pdf-4-Unnamed_5
Genes (30): FASTKD4 ITPR2 MTMR2 MTMR7 NAV3 NCOR1 PABPC3 PKHD1L1 PLCG1 PLS3 PSMD3 PTEN PTPN6 RAG2 RAMP3 RASA2 RB1 RIPK2 RNF123 SGMS1 STAT5B SUZ12 TACR3 TOX TP53 TRAF2 TWIST1 TYK2 USP28 ZEB1

Column: BLOODA_ADV-2023-010043-mmc1.pdf-5-Unnamed_0
Genes (42): ANXA5 APOBEC3G ARL4C BIN2 BTG1 CCND2 CCR7 CD2 CD4 CD44 CD48 CD5 CD52 CD6 CD63 CD7 CD74 CST7 CX3CR1 EHD1 FYN GAPDH HLA-A IL7R ITGB2 KIR2DL1 LAG3 LCK LGALS1 MYC NCOR2 PIK3IP1 PLS3 PTPN6 PTPRC S100A10 SELL TCF7 TIGIT TRIB2 VSIR XBP1
